Source: Rummagene, which extracts columns of genes from supplementary tables. Genes are given as human symbols even where the study used another organism, and not in the table's order.

Genes (17): C9, C12orf57, UBA7, C3, CENPX, MAB21L3, C5, C4A, C7, DIO3, USE1, PLAC8, C6, C2, DIO2, ACKR2, SUPT20H
Column: 1475-2875-7-108-S1.doc-0-NAME
Caption: Protein expression was as described previously [9,**1**]  Additional file 1Specific PfEMP1 domain primers used for PCR. Primers used to specifically amplify the PfEMP1 encoded fragments, the restriction enzyme sites are underlined and the extra bases precede the restriction sites  Click here for file

Paper: PMC2435541
